Paper: PMC9966068
Gene lists read by software from the paper's tables and supplementary files (Rummagene). Names were converted to human gene symbols, whatever the organism studied; row order is not kept.

Column: pharmaceutics-15-00364.nxml--Gene_Name
Caption: transporters involved in the altered energy metabolism in cancer cells provide drug delivery opportunities (**Table 2**)  Highly expressed SLC transporters, which have been utilized to improve anticancer drug delivery to cancer cellsSLC2A1SLC16A1SLC7A5SLC1A5SLC6A14SLC15A1
Genes (6): SLC15A1, SLC16A1, SLC1A5, SLC2A1, SLC6A14, SLC7A5

Column: pharmaceutics-15-00364.nxml--Protein_Name
Genes (18): RFC1, SLC22A4, SLC22A5, SLC22A7, SLC22A8, SLC28A1, SLC28A2, SLC29A1, SLC29A2, SLC2A2, SLC46A1, SLC47A1, SLC47A2, SLCO1A2, SLCO1B1, SLCO1B3, SLCO2B1, SLCO4C1
